Paper: PMC10901936
Source: Rummagene, which extracts columns of genes from supplementary tables. Genes are given as human symbols even where the study used another organism, and not in the table's order.

Column: 10529_2023_3457_MOESM1_ESM.docx-0-Genes
Genes (6): CD209, CD83, GAPDH, HLA-DRA, CD80, CD86
